Paper: PMC4253722
Gene lists read by software from the paper's tables and supplementary files (Rummagene). Names were converted to human gene symbols, whatever the organism studied; row order is not kept.

Column: v1.xml-Table_1-GENE_SETS
Genes (8): NEFL, EEF2, SCG2, GNB2, VBP1, PCNA, EEF1A1, PRDX2
